Gene lists read by software from the paper's tables and supplementary files (Rummagene). Names were converted to human gene symbols, whatever the organism studied; row order is not kept.

Genes (7): GAPDH IL10 IL13 IL17A IL2 IL4 IL6
Column: Data_Sheet_1.docx-1-Gene
Caption: Diego, CA. Antibody combinations and gating strategies for specific cell populations are described in **Supplementary Table 1**  Click here for additional data file

Paper: PMC7050631
